Paper: PMC8958726
Source: Rummagene, which extracts columns of genes from supplementary tables. Genes are given as human symbols even where the study used another organism, and not in the table's order.

Column: jir-15-1969.nxml--ID
Caption: revealed that G3BP1, HNRNPC, IGF2BP1, METTL3, METTL5 and VIRMA were significantly associated with prognosis (**Table 2**)  Cox and KM Survival Analysis of 28 m6A Regulators in NSCLCIDALKBH5CBLL1EIF3AELAVL1FMR1FTOG3BP1G3BP2HNRNPA2B1HNRNPCIGF2BP1IGF2BP2IGF2BP3METTL14METTL3METTL5PRRC2ARBM15RBM15BVIRMAWTAPYTHDC1YTHDC2YTHDF1YTHDF2YTHDF3ZC3H13ZCCHC4
Genes (28): VIRMA, FTO, HNRNPC, RBM15, FMR1, ELAVL1, ZC3H13, YTHDF3, G3BP1, METTL5, METTL14, ZCCHC4, PRRC2A, EIF3A, IGF2BP3, RBM15B, CBLL1, HNRNPA2B1, IGF2BP1, YTHDF2, WTAP, YTHDC2, ALKBH5, IGF2BP2, G3BP2, YTHDF1, METTL3, YTHDC1

Column: jir-15-1969.nxml--Method
Genes (29): EIF3A, ID1, RBM15, CBLL1, YTHDC2, IGF2BP3, FTO, YTHDF1, YTHDC1, PRRC2A, FMR1, METTL14, G3BP2, VIRMA, ZC3H13, IGF2BP1, ALKBH5, METTL3, IGF2BP2, G3BP1, HNRNPA2B1, WTAP, ZCCHC4, YTHDF2, METTL5, YTHDF3, ELAVL1, RBM15B, HNRNPC
